Paper: PMC11947759
Gene lists read by software from the paper's tables and supplementary files (Rummagene). Names were converted to human gene symbols, whatever the organism studied; row order is not kept.

Column: ALZ-21-e70111-s002.docx-10-Unnamed_0
Genes (5): AMH, BRD2, PLOD1, PRL, TBXT
